Gene lists read by software from the paper's tables and supplementary files (Rummagene). Names were converted to human gene symbols, whatever the organism studied; row order is not kept.

Genes (16): ABCG1, ALG1, AMT, BDNF, CHRNA4, COL6A3, CRHBP, FGF14, GAP43, IGF1R, MBP, NR4A3, NTF3, USP35, UTS2B, VLDLR
Column: pone.0035119.s008.xlsx-Sheet1-Supplemental_Table_8_Primers_for_sequencing_of_the_Gambel_s_white_crowned_sparrow_cDNA; pone.0035119.s009.xlsx-Sheet1-Supplemental_Table_9_Primers_and_probes_for_fluorescent_5_nuclease_quantitative_PCR_assays
Caption: related avian species, i.e. the zebra finch, as a basis to design RT-PCR primers (**Table S8**)  Primers for sequencing of the Gambel's white crowned sparrow cDNA. (XLSX)  Click here for additional data file

Genes (25): ABCB6, ALCAM, ARHGAP24, BDNF, BTBD3, COL6A3, CXCL12, DDIT4, DRAXIN, FGD4, FN1, HTATIP2, P4HA2, PLEKHM1, PTP4A2, RFTN1, RGN, RHOF, RPS2, SERPINE2, TBC1D7, TIPARP, TMTC1, TRAIP, ZBTB16
Column: pone.0035119.s004.xls-RA-Unnamed_3
Caption: Day 21 to nonbreeding conditions (SD Day 1 and Day 2) (Table S3 and **Table S4**)  All spots that varied by >1.5 fold in expression and had raw p-value<0.01 (white text) in RA realtive to LD+T Day 21 in animals shifted from breeding to nonbreeding conditions. Numbers listed in table represent log fold change, and text in white color indicates a significant change. Key to the right illustrates color code for heat map for various levels of fold change. Note that some spots are assigned more than one Ensmbl ID.(XLS)  Click here for additional data file

Genes (32): ACVR2A, ARPC2, ATP1A1, CBLN2, CRHR2, FNDC9, GTF2H5, KCNJ3, LMTK1, LRRC75B, MAP4, MEF2D, MPZL1, NFIC, NUB1, OTULINL, PLXNA1, PLXNA4, PLXND1, PPP2CB, PRMT1, PRRC2C, RAB11FIP4, RASL11A, SCG2, SDC1, SKI, SPDEF, SYNGR1, TAF5L, TIPARP, YPEL5
Column: pone.0035119.s003.xls-HVC-Unnamed_3
Caption: from breeding (LD+T Day 21) to nonbreeding conditions (SD Day 1 and Day 2) (**Table S3**)  All spots that varied by >1.5 fold in expression and had raw p-value<0.01 in HVC realtive to LD+T Day 21 in animals shifted from breeding to nonbreeding conditions. Numbers listed in table represent log fold change, and text in white color indicates a significant change. Key to the right illustrates color code for heat map for various levels of fold change. Note that some spots are assigned more than one Ensmbl ID.(XLS)  Click here for additional data file

Genes (132): ACVR2A, AGA, AGO4, AK2, AKR1A1, ANKIB1, ANP32E, AP1S2, ARC, ARFGAP1, ARHGEF10, ASS1, ATCAY, ATOX1, BDNF, BMERB1, BPHL, CCDC152, CCDC88A, CD74, CEP15, CIAO2B, CLNS1A, COMMD9, COQ3, CRHBP, CSTF3, DCLK2, DDIT4, DECR1, DIO2, DMD, DNAJC5, DNM1L, EFCAB10, EGR1, ELMO1, ELOVL2, ERGIC2, ERP29, FADS2, FARP1, FBXL5, FOS, GABRB2, GANC, GDPD1, GPR63, GPSM1, HEATR1, HEMK2, HMMR, HOMER1, IDI1, IGF2BP3, IRS2, JCHAIN, KLHL42, LAMP2, LANCL1, LDB3, LHFPL5, LPIN2, MAF, MBNL1, MEGF9, MGP, MICU1, MPZL1, MSH4, MVB12B, NAT10, NCLN, NDUFA12, NME7, NR2F6, NR4A1, NR4A2, NR4A3, NSUN7, OGDHL, PHACTR1, PHF11, PHF20, PIGC, PIWIL1, PLXNA2, PLXNA4, PRKCA, PRXL2C, PSMB3, PTGES2, PTP4A1, RAD51AP1, RASL11A, RFTN2, RTCA, SCGN, SERAC1, SERBP1, SETD4, SFXN1, SLC2A1, SLC44A2, SLC6A1, SON, SOS1, SP4, SPNS2, SPRING1, SRGN, SRRD, ST6GALNAC2, STAT1, SURF1, TAF5L, TIPARP, TMEM14A, TMEM163, TMEM255A, TPRA1, TRIM67, TSLIG1, UBE2G2, USP49, VCAM1, VPREB1, VPS29, VWF, ZEB2, ZNHIT6, ZZZ3
Column: pone.0035119.s006.xlsx-Correlation_HVC_and_RA-Unnamed_1
Caption: the list of genes that are affected by breeding context in HVC and/or RA (**Table S6**)  All spots in HVC that significantly co-varied with expression in RA and had an ř2>0.5. Spots that had an outlier which was greater than 3 times SD of the group are indicated. Spots that were also found to vary across breeding conditions in HVC and/or are indicated.(XLSX)  Click here for additional data file

Genes (207): AAK1, ABCC5, ABCG1, ACCS, AFDN, ANAPC7, ARC, ARGLU1, ARHGAP22, ARRDC3, ARV1, ATG13, ATP10A, ATP5MC3, ATP5MJ, BAZ2B, BDNF, BMAL1, BRWD3, C18orf21, CABIN1, CACNA1G, CACNG2, CAMTA1, CAP2, CCDC152, CCDC85A, CCN2, CCNK, CD2, CD99L2, CDH8, CDKL1, CDKN2C, CDO1, CHGB, CHODL, CISD1, CLDN11, CNOT9, COL6A2, COL6A3, COPS9, COX14, COX17, COX6C, COX7A2, CPEB4, CREBRF, CRHBP, CRYM, CUX1, CXCL12, DCBLD1, DDIT4, DHX35, DIO2, DLC1, DLD, DLGAP2, DOCK9, DPYD, DRAXIN, DUSP5, DYNLL1, DYRK4, EGR1, ETNK1, ETV4, FABP7, FBXO41, FDFT1, FGFR3, FN1, FNBP1, FSTL4, FXR1, GADD45G, GALNT15, GALNT2, GCHFR, GDPD1, GRIK1, GTF2E2, GTSE1, H1-0, HIPK2, HOPX, HRH3, HSPA2, IDI1, IFTAP, IGF1, IGSF21, INPP5D, KANK1, KCNS1, KGD4, KLHL23, KMT2C, LDB2, LGALS1, LGTN, LHX9, LPAR1, LPIN2, LRRC1, LRRC8B, LRRK1, LSM14B, LTO1, MAFB, MAP4, MAPK1, MARF1, MAST4, MBP, MED31, MGP, MOSPD2, MPC2, MRPL50, MRPL57, NACC2, NDUFA12, NDUFAF4, NDUFB4, NECTIN3, NEFM, NOTUM, NPY, NR4A3, NRSN1, NTN4, NUP133, OCA2, PARVA, PBX1, PCDH20, PDZRN3, PENK, PHGDH, PIEZO2, PIK3IP1, PLA2G10, PLEKHM1, PLXNA2, PRKAG2, PRKCD, PRRT2, PSMB2, PVALB, RAB7A, RAPGEF4, RASD1, RBX1, REEP3, RFTN1, RGS16, RNFT1, RPL35A, S100B, SCUBE1, SDC1, SDC4, SEMA6D, SLAIN1, SLC13A3, SORBS2, SP3, SP4, SPATS2, SPRING1, SRGAP3, STARD3NL, STX1A, SWT1, SYNGR1, TAB3, TAF5, TCF12, THY1, TIMP3, TIPARP, TMEM163, TMEM200A, TMEM268, TMEM8B, TPBG, TRAF3, TRAIP, TRIM8, TRIM9, TSPAN14, UBE2J2, UQCRB, UQCRQ, USH2A, USP35, USP46, WNT5A, XPA, XPO1, YEATS4, ZMIZ1, ZMYND8, ZNF462
Column: pone.0035119.s002.xls-RA-Unnamed_3
Caption: at least one of the time points relative to SD long-term (Table S1 and **Table S2**)  All spots that varied by >1.5 fold in expression and had raw p-value<0.01 in RA. Numbers listed in table represent log fold change, and text in white color indicates a significant change. Key to the right illustrates color code for heat map for various levels of fold change. Note that some spots are assigned more than one Ensmbl ID.(XLS)  Click here for additional data file

Genes (305): ABCG1, ABLIM3, ACSL1, ACSS3, ADAMTSL2, ADARB2, ADGRA1, ADGRB3, ADGRV1, AIFM1, AK7, ANKRD33B, ARHGAP12, ARHGEF12, ARID1B, ARL14EP, ARL6, ARL6IP4, ARVCF, ASB5, ATOSA, ATP11C, ATP1A1, ATP8A1, AXIN2, BAIAP2, BASP1, BDNF, BIRC6, BNIP3L, BRS3, CAB39L, CABP1, CACNA1B, CACNA1E, CADPS2, CAMK4, CAMTA1, CASP3, CBLN2, CCK, CD164, CD99, CDH2, CDKL5, CHGB, CLSTN2, CLTA, CLVS2, CNKSR2, CNTN5, COL6A2, COL9A1, COMT, CRHBP, CRHR1, CRHR2, CRY1, CRYM, CTDSPL2, CXADR, CYFIP2, CYGB, DACH1, DACT2, DAGLA, DCBLD1, DCLK1, DCTD, DCX, DDX20, DGKI, DHCR24, DNAH12, DNAJC12, DOCK11, DOK4, DRAXIN, EDIL3, EFNB2, EGR1, ELAPOR2, EPHA3, ESR1, EVC, FAM117B, FAM131B, FAM13A, FAM13C, FAM163B, FAM184B, FDFT1, FIGN, FNBP1, FNDC9, FOXP1, FRMD6, FUBP3, GABRD, GDA, GDF10, GLIPR2, GLRA2, GNAO1, GPC1, GPD1L, GPR22, GREM2, GRID1, GRIP2, GRP, GUCY1B1, HDDC2, HECW1, HES5, HEY1, HIVEP2, HLF, HNRNPA0, HOPX, HSPH1, IFT172, IGFBP3, INF2, INPP4A, IQSEC3, IRAG2, ITPKA, KAT6B, KCNA4, KCNIP4, KCNK2, KCNK9, KCNMA1, KCNV1, KCTD12, KIAA1549L, KLHL12, LAYN, LMO1, LNX2, LRPAP1, LRRC3B, LRRC4C, LRRK1, LURAP1, LYSMD4, MAML2, MAP7, MAPK1, MAPK6, MAT2B, MCTP1, MCU, MED10, MED27, MEF2A, MEF2C, MEF2D, MEX3D, MMP16, MOCS2, MPZL1, MRPL41, MRTFB, MTCL1, MTR, MTUS2, MYB, MYO1E, NAB1, NADSYN1, NAMPT, NAP1L4, NAV2, NELL1, NELL2, NETO1, NEUROD6, NKTR, NLRX1, NPY2R, NPY5R, NR0B1, NR2F1, NRN1, NTNG2, NTS, NWD2, OLFM1, OSBPL5, P2RX1, PALLD, PANK4, PCBP2, PCDH8, PCDH9, PDE2A, PDE7A, PDE7B, PGAP1, PIM3, PIWIL1, PKM, PLCB4, PLEKHA1, PLPP4, PNLDC1, PTN, PTPRF, PTPRS, PTPRT, QTMAN, RAPGEF2, RASD2, RASGEF1C, RASL11A, RASL11B, RBMS1, RERG, RIMS1, RNF145, ROBO2, RORB, RSPH9, RSPO2, RTN4R, RTN4RL1, RYBP, SAMD10, SATB1, SATB2, SAXO6, SBNO1, SCUBE1, SDC1, SEMA3E, SERINC1, SERTAD2, SHROOM2, SIX3, SLC35F4, SLC35H1, SLC61A1, SLC6A15, SLC6A6, SLC8A1, SLITRK2, SLMAP, SMAP2, SMOC1, SMPD3, SNCA, SNX3, SORBS2, SORCS1, SORCS3, SOX11, SPHKAP, SPOCK1, SPOCK3, SPOPL, SQLE, SREBF2, SRRM2, SSBP1, ST6GAL2, STAC, STIM2, STXBP6, TAC1, TARBP1, TBL1XR1, TBR1, TENM1, THADA, TIPARP, TMEM201, TMOD1, TNC, TNFRSF19, TOMM5, TPM4, TPP1, TRARG1, TRIM63, TTC28, TYRO3, UTS2B, VAMP3, VCL, VIM, VLDLR, VSTM2A, WDR35, YPEL5, ZC3H18, ZCCHC2, ZEB1, ZEB2, ZFHX4, ZFPM2, ZMAT4, ZNF385B, ZNF385C
Column: pone.0035119.s007.xlsx-HVC-Unnamed_2
Caption: between HVC and RA with fold-change difference of expression ≥1.5 can be found in **Table S7**  Differences in gene expression between HVC and RA. (A) All spots that were significantly upregulated in HVC in comparison to RA with a difference in expression of greater than 1.5 fold. (B) All spots that were significantly upregulated in RA in comparison to HVC with a difference in expression of greater than 1.5 fold.(XLSX)  Click here for additional data file

Genes (254): ABAT, ABHD12, ACTN1, ADAMTS18, ADRA1D, AGPAT3, AKAP7, ALCAM, AMT, ANKRD9, AP1G1, AP1S2, APOH, AQP4, ARL4C, ARMH4, ASS1, B3GALNT1, B3GALT1, B3GAT1, B4GALT3, BCAS1, BMERB1, C11orf87, C1QL3, C1orf198, CACNA1G, CAP2, CAPN5, CCDC126, CCDC85A, CCND1, CCND2, CCNK, CD9, CDKN2C, CDO1, CDS1, CHL1, CHODL, CHST2, CIAO2B, CIAPIN1, CISH, CKB, CLVS1, CMBL, CNOT9, CNR1, CNTNAP2, COCH, COPS2, CPNE2, CTNNAL1, CXCL12, DAAM2, DBX2, DCK, DCN, DGAT2, DHRSX, DHX40, DIO2, DLC1, EEF1D, EFHD1, ELFN2, ENOX1, EPB41L3, ERI1, ESRRG, ETV1, FABP2, FAM107A, FAM181B, FARP1, FAT1, FAT3, FAT4, FGD4, FGFR3, FHOD3, FKBP11, FKBP1B, FN1, FNDC4, FSTL4, FSTL5, FUT8, GABRA5, GALNT18, GALNT2, GALNT9, GAREM1, GJA1, GJB1, GNRH1, GPRC5B, GRIA4, GRIK1, GRM3, HADHA, HCN1, HMOX1, HS3ST1, HSPA12A, HTATIP2, HTR7, IGSF11, IL1RAPL2, INSIG2, ITGAV, KAZALD1, KCNS1, KIAA1549, KLHL32, LDAH, LDB2, LDB3, LGALS1, LHX2, LHX9, LLPH, LMO4, LPAR1, LRATD1, LRP8, LSAMP, MAFB, MAP2K1, MBP, MGP, MTURN, MYO6, NAALADL2, NCEH1, NEFM, NFIB, NISCH, NME7, NR4A2, NR4A3, NRIP3, NRP1, NRSN1, NTN4, OAT, OXR1, PAK6, PCCA, PCDH20, PDE5A, PDGFRA, PDZRN3, PENK, PGM1, PHYHD1, PIP4K2A, PISD, PKN3, PLP1, PLS3, PLXNA4, PPFIBP1, PPP1R14C, PPP1R3C, PRPF18, PRUNE2, PSAT1, PTER, PTGR3, PTPN5, PTPRD, PTPRN2, PXYLP1, PYGB, QKI, RASA3, RASAL2, RCOR1, RELN, RGS16, RGS3, RND3, RNFT1, RPL27A, RRM1, RSPO3, RYR3, S100B, SCG2, SCN5A, SEMA6D, SETD9, SH3BP5, SHC4, SHISA2, SLC16A6, SLC24A2, SLC37A2, SLC6A1, SLC6A11, SLC6A7, SLC6A9, SLC8B1, SMOX, SPECC1, SPTSSB, SRPK2, SSTR1, ST3GAL4, ST8SIA5, STK39, STRIP2, STXBP5, SV2B, SYF2, SYNPO, SYT12, SYT13, SYT6, TCERG1L, TGFB2, TGFB3, THRB, TLCD2, TMEFF2, TMEM108, TMEM120B, TMEM163, TMEM186, TMEM200A, TMEM8B, TMTC1, TPBG, TRIB2, TRIM37, TRMT9B, TRPC5, TSHZ3, TUB, TWSG1, UGGT1, UNC5C, USP35, VDAC2, VEGFA, VXN, WDFY2, WDR86, WFDC1, WNT7A, XYLT1, ZCCHC24
Column: pone.0035119.s007.xlsx-RA-Unnamed_2

Genes (164): ABCG1, ADAMTS1, ADCY8, ADRA1D, AIFM1, ALG8, AMT, ANKRD33B, ANP32E, AP1M1, APOH, ARC, ASB5, ATP1A1, BAIAP2, BAZ2B, BCAS1, BCL11A, BDNF, BFAR, C1orf146, CASP3, CBARP, CBLN2, CCDC152, CDH2, CHGB, CHSY1, CISH, CLDN11, COL4A1, CREBRF, CRHBP, CRYAB, DAAM2, DCLK1, DCLK2, DHX30, DIO2, DLG2, DNAJB5, DNAJC6, DSCAML1, DUSP5, DYRK4, EGR1, FABP7, FAM163B, FBXO21, FBXO41, FDFT1, FNDC9, FOS, GDPD1, GDPD2, GLIPR2, GLUL, GPR137B, GPX7, GTSE1, HACD2, HNRNPA0, HOMER1, HOPX, HRH3, IDI1, IFI30, IGF1, IRS2, KCNS1, KCTD12, LGTN, LMO3, LMTK1, LPAR1, LRRC75B, LRRK1, LTO1, MAP1B, MAP4, MBP, MCU, MDGA2, MGP, NAA25, NAPG, NEFM, NETO1, NKTR, NPY, NR4A1, NR4A2, NR4A3, NRN1, NRSN1, NT5C3A, NTS, OGFR, OTULINL, PAM, PCDH20, PDXK, PENK, PHGDH, PIK3IP1, PIM3, PLA2G10, PLPP4, PLXND1, PRELID3A, PRRG3, PRRT2, RAB11FIP4, RASD1, RASL11A, RBM5, RDH10, RERG, RGS4, RHPN1, RNFT1, RSPO3, RTN4RL1, S100B, SATB1, SCG2, SDC1, SHC3, SHC4, SLC17A6, SLC25A28, SLC35D3, SLIT1, SNX3, SPARC, SPC25, SRSF5, SSTR1, SSU72, STUM, SUB1, SULT4A1, SV2B, TAC1, TAF5L, THAP4, TIPARP, TMEM163, TMEM201, TOB1, TPBG, TPM4, TRIM9, TSPAN10, TTYH3, UBR7, UBTD1, USP33, UTS2B, VAMP2, VAT1L, WFDC1, ZMAT4, ZNF462
Column: pone.0035119.s001.xls-HVC-Unnamed_3
Caption: significantly varied during at least one of the time points relative to SD long-term (**Table S1**)  All spots that varied by >1.5 fold in expression and had raw p-value<0.01 in HVC. Numbers listed in table represent log fold change, and text in white color indicates a significant change. Key to the right illustrates color code for heat map for various levels of fold change. Note that some spots are assigned more than one Ensmbl ID.(XLS)  Click here for additional data file

Genes (14): ARC, DUSP5, EGR1, FOS, GRIN2A, IRS2, MAFK, NR4A1, NR4A2, NR4A3, OTUD7A, PIM3, RASL11A, TAF5L
Column: pone.0035119.s005.xlsx-EGR1_in_HVC-Unnamed_1
Caption: and 24 spots, respectively, that were positively correlated with EGR1 expression and had r2>0.5 (**Table S5**)  Genes correlated with EGR1 expression. (A) All spots in HVC that significantly co-varied with expression of EGR1 and had an ř2>0.5. (B) All spots in RA that significantly co-varied with expression of and had an ř2>0.5.(XLSX)  Click here for additional data file

Genes (8): ARC, CCN2, EGR1, FOS, GRIN2A, NR4A1, NR4A3, TAF5L
Column: pone.0035119.s005.xlsx-EGR1_in_RA-Unnamed_1

Paper: PMC3329558
